Paper: PMC4536992
Gene lists read by software from the paper's tables and supplementary files (Rummagene). Names were converted to human gene symbols, whatever the organism studied; row order is not kept.

Column: oncotarget-06-12970-s001.pdf-1-Gene_symbol
Caption: as the cytokines-cytokine receptor interaction (10 of 15, 66.7%) were increased in expression level (**Supplemental Table 3**)
Genes (9): CCL5, CX3CR1, CXCR3, GAPDH, IL17RA, IL18R1, IL18RAP, IL2RB, IL6R

Column: oncotarget-06-12970-s001.pdf-4-Gene_symbol
Caption: as the cytokines-cytokine receptor interaction (10 of 15, 66.7%) were increased in expression level (**Supplemental Table 3**)
Genes (20): CD2, CD3G, CD55, CD8A, CSF3R, GNAI3, IL1R2, IL6R, ITGA2B, MAP3K2, MAP4K4, MAPK14, MKNK1, MME, NCF2, NCF4, PIK3CG, PXN, RASGRP4, VASP

Column: oncotarget-06-12970-s001.pdf-6-Gene_symbol
Caption: as the cytokines-cytokine receptor interaction (10 of 15, 66.7%) were increased in expression level (**Supplemental Table 3**)
Genes (10): CD244, CD247, HLA-C, KLRK1, MMP9, NCR3, PIK3CG, PRF1, SH2D1A, ZAP70

Column: oncotarget-06-12970-s001.pdf-7-CKMB
Caption: as the cytokines-cytokine receptor interaction (10 of 15, 66.7%) were increased in expression level (**Supplemental Table 3**)
Genes (8): CA4, CAMP, IRAK3, MANSC1, MMP9, MTARC1, PGLYRP1, QPCT

Column: oncotarget-06-12970-s002.docx-0-Gene_Symbol
Caption: 546 outlier genes that exactly separate the samples into two groups (Figure 3B and **Supplemental Table 2**)
Genes (442): ABCG1, ABHD2, ABHD4, ABHD5, ABTB1, ACOX1, ACP6, ACSL1, ACSL4, ADA, ADCY4, ADGRE3, ADGRG1, ADGRG3, ADGRG5, ADISSP, AGO4, AHNAK, AIM2, ALAS2, ALOX5AP, ALPL, ANO10, ANP32A, ANXA11, APH1B, APMAP, AQP9, ARG1, ARHGAP19, ARHGAP24, ATG16L2, ATG2A, AXIN2, B4GALT5, BASP1, BCL11B, BCL3, BCL6, BEST1, BST1, C1RL, C3orf62, C9orf72, CA1, CA4, CACNG6, CAMK1, CAMKK2, CAMP, CASP5, CCDC102A, CCL4L2, CCL5, CD2, CD244, CD247, CD3G, CD55, CD6, CD81, CD8A, CD96, CDA, CDC25B, CDK14, CDK5R1, CEACAM3, CEBPD, CHRNA10, CHST12, CHSY1, CKAP4, CLC, CLEC4D, CLEC4E, CLEC5A, CLEC7A, CMTM2, CPD, CPEB4, CREB5, CRIP1, CRISPLD2, CSAD, CSF3R, CSGALNACT2, CSNK1D, CSTA, CTBS, CTSL, CTSW, CX3CR1, CXCL16, CXCR3, CYB5R4, CYP1B1, CYP4F3, CYRIA, CYSTM1, DAPK2, DGAT2, DHRS13, DOCK5, DPEP3, DRC2, DUSP5, DYSF, ECHDC3, EGLN1, EIF2AK2, ELAPOR1, ELOVL5, ENPP4, ENTPD1, EOMES, ERAP2, ERF, ERGIC1, ERLIN1, ESYT1, ETS2, EVI2A, EVL, EXTL3, F2RL1, F5, FAM170B, FAM171A1, FASN, FBXL13, FBXL5, FCER1A, FCGR2A, FCRL3, FGFBP2, FKBP5, FOLR3, FPR1, FPR2, FRAT1, FUT7, GAB2, GABARAPL1, GBE1, GFI1B, GK, GMPR, GNAI3, GNAQ, GNLY, GPAT3, GPR18, GPR68, GZMA, GZMH, GZMK, GZMM, HAL, HEBP2, HES4, HK2, HLA-C, HLA-DPB1, HLA-DQA1, HLX, HMGB2, HPS1, HSD17B8, HSPA1A, HSPE1, HYCC2, IFI16, IFRD1, IGF2R, IKBIP, IL17RA, IL18R1, IL18RAP, IL1R2, IL2RB, IL32, IL6R, IQGAP1, IRAK3, IRS2, ITGA2B, ITGB7, IVNS1ABP, JPT1, KBTBD7, KCNJ15, KDM4B, KIAA0232, KIAA0319L, KIF1B, KLF12, KLHL2, KLHL8, KLRG1, KLRK1, KRT1, KRT23, LAG3, LFNG, LGALS2, LGALS3BP, LILRA5, LILRB3, LONRF1, LRATD2, LRG1, LRRK2, LSMEM1, LSS, LYRM4, MAN2A2, MANSC1, MAP3K2, MAP4K1, MAP4K4, MAPK14, MBOAT2, MBOAT7, MCEMP1, MCTP2, MEFV, MEGF9, MKNK1, MME, MMP25, MMP9, MPZL1, MPZL2, MSL3, MTARC1, MTFMT, MTMR3, MXD1, MXD3, MYBPC3, MYO1F, NAMPT, NBEAL2, NCALD, NCF2, NCF4, NCR3, NEDD9, NFAM1, NFIL3, NKG7, NLRC4, NLRP12, NLRX1, NME8, NOD2, NPTN, NQO2, NRROS, NSG1, NT5C3A, NTNG2, NUDT16, OLIG1, OPLAH, OR10G3, ORM1, ORMDL3, OSM, OTUD1, P2RX1, P2RY13, PADI4, PANX2, PCED1B, PCNX1, PDK3, PDLIM7, PDZD4, PEA15, PF4V1, PFKFB2, PFKFB3, PFKFB4, PGLYRP1, PHACTR1, PHC2, PHF12, PHTF1, PICALM, PIEZO1, PIK3CG, PIP4P2, PLAAT4, PLEKHF1, PLPPR2, PLXDC2, PLXNC1, POR, PPDPF, PPM1D, PPP1R3B, PPP1R3D, PPP2R2B, PPP4R1, PRDX2, PREX1, PRF1, PRKDC, PROK2, PSTPIP2, PTAFR, PTGS2, PTPN4, PUM3, PXN, PYGL, PYHIN1, QKI, QPCT, RAB11FIP1, RAB11FIP5, RALGDS, RAP2A, RASGRP4, RBP7, RBPJ, RCN3, REM2, REPS2, RFLNB, RFX2, RGL4, RGS2, RNF144B, RNF24, ROPN1L, RPGR, RRAS, RRM2B, RUBCNL, RUNX3, S100A11, S100P, SAMD14, SAMD3, SAMSN1, SAP30L, SBK1, SBNO2, SERINC1, SH2D1A, SH3GLB1, SH3KBP1, SIGIRR, SIGLEC5, SIRPB1, SLA, SLAMF1, SLC11A1, SLC12A6, SLC16A3, SLC22A15, SLC22A17, SLC22A4, SLC25A20, SLC2A3, SLC2A6, SLC2A8, SLC31A2, SLC49A4, SLC4A1, SLC6A6, SLC9A8, SMAP2, SMNDC1, SNX13, SOD2, SORL1, SP110, SRPK1, ST3GAL4, ST6GALNAC2, STEAP4, STK17B, STK39, STX3, STX7, STXBP5, SULF2, SVIL, SYTL3, TALDO1, TARP, TCEA3, TGFBR3, TGM3, TIMP2, TLE3, TLR4, TM6SF1, TMCC3, TMEM120A, TMEM121B, TMEM158, TMEM184B, TMEM234, TMOD1, TMX4, TNFAIP6, TOPORS, TPM2, TREM1, TREML2, TSHZ3, TUBA4A, UBTD1, UCP2, USP10, USP15, VASH1, VASP, VNN1, VNN2, WDFY3, WIPF1, WLS, WSB1, XPO6, YIPF4, ZAP70, ZBTB16, ZC3HAV1, ZDHHC18, ZFP36L1, ZFYVE16, ZNF281, ZNF438, ZNF467, ZNF516, ZNF683

Column: oncotarget-06-12970-s003.docx-0-Gene_Symbol
Caption: Gene Ontology (GO) annotations to determine their component within the cells (Figure 3E and **Supplemental Table 4**)
Genes (154): ABCG1, ABHD2, ACSL1, ACSL4, ADCY4, ADGRE3, ADGRG1, ADGRG3, ADGRG5, ALAS2, ALOX5AP, ALPL, APH1B, APMAP, AQP9, B4GALT5, BEST1, CACNG6, CAMP, CCL4L2, CCL5, CD2, CD244, CD247, CD3G, CD55, CD6, CD81, CD8A, CD96, CDA, CEACAM3, CHRNA10, CHST12, CHSY1, CKAP4, CLEC4D, CLEC4E, CLEC5A, CLEC7A, CMTM2, CPD, CRISPLD2, CSF3R, CSGALNACT2, CX3CR1, CXCL16, CXCR3, DGAT2, DYSF, ELOVL5, ENTPD1, ERGIC1, ESYT1, EVI2A, EXTL3, F2RL1, F5, FCER1A, FCGR2A, FCRL3, FPR1, FPR2, FUT7, GNLY, GPR18, GPR68, HLA-C, HLA-DPB1, IL17RA, IL18R1, IL18RAP, IL1R2, IL2RB, IL32, IL6R, ITGB7, KCNJ15, KLRG1, LAG3, LFNG, LGALS3BP, LILRB3, LRG1, MAN2A2, MANSC1, MCTP2, MEGF9, MME, MMP25, MMP9, MPZL1, MPZL2, NCR3, NFAM1, NKG7, NPTN, NRROS, NTNG2, OR10G3, ORM1, ORMDL3, OSM, P2RX1, PANX2, PCNX1, PF4V1, PGLYRP1, PIEZO1, PIP4P2, PLXDC2, PLXNC1, PRF1, PROK2, PTAFR, RNF144B, SERINC1, SIGIRR, SIGLEC5, SIRPB1, SLAMF1, SLC11A1, SLC12A6, SLC16A3, SLC22A15, SLC22A17, SLC22A4, SLC2A3, SLC2A6, SLC2A8, SLC31A2, SLC4A1, SLC6A6, SLC9A8, SORL1, ST3GAL4, ST6GALNAC2, STEAP4, STX3, STX7, STXBP5, TGFBR3, TIMP2, TLR4, TM6SF1, TMCC3, TMEM120A, TMEM184B, TMX4, TNFAIP6, TREM1, YIPF4, ZAP70, ZDHHC18
